Paper: PMC6270946
Gene lists read by software from the paper's tables and supplementary files (Rummagene). Names were converted to human gene symbols, whatever the organism studied; row order is not kept.

Column: molecules-19-19845.nxml--Gene_Name
Caption: (14.3%) were classified as glycoproteins, and 77 proteins (73.3%) were classified as unknown proteins (**Table 1**)  Detailed information about the CBGs (ConA-binding glycoproteins) isolated by CMPCs (ConA-magnetic particle conjugates) from activated and quiescent LX-2 cellsHSPA8ALBYWHAZP4HBHSPA7KRT1KRT10LDHAACTBNullVIMCALRTPM3TPM2KRT6BHIST1H4HACTBL2USP2LGALS1MS4A7ABHD12BNME1-NME2PNMA1VCPMAN1B1POTEEYWHAEPRSS3ACTN1TPI1YWHAGTPI1P1PSME1KRT2RPLP1ACTA1POTEKPATP2B2DNAH8HLFPTMSZFP3ECT2NUFIP2STMN2YWHAQVAT1IQSEC1SDAD1HSPA1A; HSPA1BPLOD2TPM1RBM3HIST2H3ASARNPCALULDHAL6BPLCB2PRDX1HEATR7B1ALPIBOCANXA5EEF1A2BFSP1PRSS36LGALS3BPGLG1ENPP4KRT36KRT15PTPLBMYBBP1AOTUD7BKIAA1267PRSS55SPTB ICEP192NIPSNAP3BRNF168DRD1VPS13AACPTNCAPHSRCAPNRXN1PCOLCE2SSBP2
Genes (82): ACTA1, IQSEC1, STMN2, NME1-NME2, OTUD7B, TPM1, HSPA8, PRDX1, VIM, ECT2, MAN1B1, NRXN1, CALU, ALPI, NIPSNAP3B, P4HB, HACD2, EEF1A2, SSBP2, BOC, ZFP3, PRSS36, USP2, PTMS, YWHAQ, RPLP1, PCOLCE2, LGALS1, CALR, PRSS3, ATP2B2, KANSL1, SRCAP, GLG1, H3C15, TPM2, KRT36, ACTN1, KRT6B, CEP192, VPS13A, ALB, ENPP4, MYBBP1A, MS4A7, PNMA1, YWHAZ, ACTBL2, HLF, POTEE, MROH2A, KRT2, RNF168, PRSS55, SDAD1, LDHAL6B, LDHA, ACTB, H4C8, VCP, NCAPH, PLOD2, ANXA5, KRT10, VAT1, DNAH8, KRT1, SARNP, PSME1, NUFIP2, TPI1, ACP4, KRT15, TPM3, RBM3, YWHAE, PLCB2, BFSP1, LGALS3BP, DRD1, ABHD12B, YWHAG
